Source: Rummagene, which extracts columns of genes from supplementary tables. Genes are given as human symbols even where the study used another organism, and not in the table's order.

Genes (7): AIM2, CASP1, GAPDH, IL1B, NLRP3, NLRP6, P2RX4
Column: 12974_2022_Article_2427.nxml--Genes
Caption: half was used for sample preparation. Tissue samples were homogenized in TRIzol reagent (Cat# 155960**2**)  Primers used for qPCRIL1BCASP1NLRP3NLRP6AIM2P2X4GAPDH

Paper: PMC8934511
